Gene lists read by software from the paper's tables and supplementary files (Rummagene). Names were converted to human gene symbols, whatever the organism studied; row order is not kept.

Genes (11): CADM1, CDK2AP1, HTATIP2, KLF6, MMP11, RB1CC1, RECK, SDCBP, ST13, ST18, ST7
Column: 12917_2020_Article_2380.nxml--ST
Caption: presented different clonal groups and singleton STs: BA78 (CC1), GOTA (CC2), 198 (CC3), ATCC **4**  Description of the origin of five strains of U. diversum, the molecular groups to which they belong, the virulence genes identified and the inflammatory modulation, comparing the gene expression data with the negative control (NC). ↑: increased gene expressionCC3ST18ST13CC1CC2

Paper: PMC7249313
